Paper: PMC12092651
Source: Rummagene, which extracts columns of genes from supplementary tables. Genes are given as human symbols even where the study used another organism, and not in the table's order.

Column: 41467_2025_59937_MOESM3_ESM.xlsx-SD1-Symbol; 41467_2025_59937_MOESM3_ESM.xlsx-SD1-GeneID
Genes (830): AARS2, ABAT, ABCA1, ABCB11, ABCD4, ABCG5, ABCG8, ACAD8, ACADM, ACADS, ACADSB, ACADVL, ACAT1, ACE, ACO2, ACP5, ACVRL1, ACY1, ADA2, ADAM22, ADAMTS13, ADGRG1, ADSL, AGA, AGT, AGTR1, AGXT, AHCY, AICDA, AK1, AK2, AKR1C2, AKR1D1, AKT3, ALAD, ALDH1A3, ALDH3A2, ALDH4A1, ALDH5A1, ALDH7A1, ALDOB, ALOXE3, ALX3, AMT, ANGPTL3, ANK2, ANTXR2, AP1B1, AP4M1, APC, APRT, ARG1, ARHGDIA, ARL6, ARPC1B, ARSB, ASAH1, ASL, ASNS, ASPA, ASPH, ASS1, ATG5, ATIC, ATL1, ATL3, ATM, ATP1A2, ATP1A3, ATP2A1, ATP2A2, ATP5F1A, ATP5F1D, ATP5F1E, ATP6V1B1, ATP7B, ATP8A2, AUH, AURKC, B3GAT3, B4GALT7, BANF1, BBS9, BCAT2, BCKDHA, BCKDHB, BCL10, BCL11A, BCL11B, BIN1, BLM, BMP1, BMPR1A, BMPR2, BOLA3, BPGM, BRAF, BRCA1, C1QBP, C1QC, C1S, C3, CA12, CA2, CA8, CACNA1A, CACNA1G, CAD, CALM3, CANT1, CAPN1, CAPN5, CASQ2, CBS, CD247, CD27, CD36, CD40, CD55, CD59, CD79B, CD8A, CDC42, CDH1, CDH3, CDK19, CDK6, CDT1, CENPE, CFB, CFI, CFL2, CFTR, CHAT, CHD7, CHKB, CHN1, CLDN19, CLPP, CNNM4, COASY, COL1A1, COL2A1, COLEC11, COQ8A, CORO1A, COX4I1, COX6B1, CP, CPS1, CRADD, CRAT, CRBN, CREBBP, CRPPA, CSF2RB, CSF3R, CSTB, CTH, CTSA, CTSC, CTSD, CTSF, CTSK, CUBN, CYB5A, CYB5R3, CYBA, CYC1, CYP11B2, CYP17A1, CYP1B1, CYP21A2, CYP24A1, CYP2R1, D2HGDH, DAG1, DARS2, DBH, DBT, DCLRE1C, DCPS, DDC, DDOST, DGAT1, DGUOK, DHFR, DHH, DHODH, DICER1, DIS3L2, DLAT, DLD, DMGDH, DNAJB2, DNAJC12, DNAJC6, DNM1, DNMT3A, DNMT3B, DOCK8, DPAGT1, DPYD, DPYS, DUOX2, DYSF, ECHS1, EDC3, EFEMP2, EFL1, EFTUD2, EGLN1, EHMT1, EIF2AK3, EIF2AK4, EIF2B1, EIF2B2, EIF2B3, EIF2B4, EIF2B5, EIF3F, EIF4A3, ELANE, EMG1, EML1, ENG, ENO3, EP300, EPCAM, EPHB2, ERBB3, ERCC1, ERCC2, ERCC3, ERCC4, ERCC5, ERCC8, ESCO2, ESR1, ETFA, ETFB, ETFDH, ETHE1, ETV6, EXOSC2, EXOSC3, F10, F13A1, F7, FADD, FAN1, FANCE, FARS2, FARSB, FAS, FBN1, FBP1, FDX2, FECH, FGB, FGF10, FGF12, FGFR1, FGFR2, FGG, FKBP14, FLCN, FMO3, FOLR1, FOXC1, FOXC2, FOXP1, FSHB, FTO, FUS, FXN, FXYD2, FZD4, GAA, GABBR2, GABRA1, GABRA5, GAD1, GALC, GALE, GALK1, GALM, GALNS, GALNT2, GALNT3, GALT, GAMT, GAN, GATA3, GATA4, GATA6, GBA1, GBE1, GCDH, GFER, GFI1, GFPT1, GHRHR, GINS1, GLB1, GLDC, GLE1, GLI3, GLRX5, GLUD1, GLUL, GM2A, GNA11, GNAO1, GNB3, GNB5, GNMT, GNPTAB, GNRHR, GOT2, GP1BB, GPD1, GPI, GPT2, GRHPR, GRID2, GRIK2, GRIN2A, GRIN2B, GRIN2D, GRM7, GSR, GSS, GTF2E2, GUCY1A1, GUSB, GYG1, HADH, HADHB, HARS2, HCN4, HERC2, HEXA, HEXB, HFE, HGD, HIBCH, HIKESHI, HINT1, HMBS, HMGCL, HMGCS2, HNF1B, HNMT, HOGA1, HOXA13, HOXB1, HPCA, HPGD, HRAS, HSD11B1, HSD17B4, HYCC1, IDH3A, IDH3B, IDUA, IFIH1, IFNGR2, IFT54, IGF1, IGHMBP2, IL10RA, IL11RA, IL17RA, IL21, IL2RA, IL36RN, IL6R, IL6ST, IL7R, INPP5E, INPPL1, ITGB2, ITGB6, ITPA, IVD, IYD, JAG1, JAK1, KANK2, KCNA1, KCNB1, KCNE2, KCNH1, KCNH2, KCNJ5, KCNK4, KCNQ2, KCNQ4, KCNQ5, KIF5A, KIF7, KITLG, KL, KLF1, KLHL40, KLKB1, KMT2A, KMT2D, KNL1, KRAS, KREMEN1, KYNU, LAMA2, LAMB1, LARP7, LCAT, LCK, LEP, LEPR, LHB, LHX3, LHX4, LIG4, LIMS2, LINGO1, LIPA, LIPT1, LONP1, LSS, MAD2L2, MAG, MALT1, MAN1B1, MAP2K1, MAP2K2, MCM5, MCOLN1, MCPH1, MDH1, MDH2, MECR, MED23, MEF2C, MERTK, MET, MGAT2, MICU1, MIP, MLPH, MLYCD, MMAA, MMAB, MMACHC, MMADHC, MMP2, MMP20, MMUT, MOCS2, MOGS, MPO, MRAS, MRE11, MRPL3, MRPL44, MRPS14, MRPS2, MRPS22, MRPS23, MRPS28, MRPS7, MSRB3, MSX1, MTHFD1, MTHFR, MTHFS, MTMR2, MTOR, MTR, MTRFR, MTRR, MTTP, MUSK, MUTYH, MYL1, MYO5B, MYOC, MYT1L, NADSYN1, NAGA, NAGS, NAXE, NCF1, NCF2, NCF4, NDST1, NDUFA10, NDUFA13, NDUFA2, NDUFA9, NDUFB3, NDUFB8, NDUFB9, NDUFS1, NDUFS2, NDUFS3, NDUFS4, NDUFS6, NDUFS7, NDUFS8, NDUFV1, NDUFV2, NECTIN4, NF2, NFE2L2, NFU1, NGF, NGLY1, NIPBL, NKX2-5, NMNAT1, NNT, NOG, NPC1, NPC2, NR3C1, NR3C2, NR5A1, NRAS, NSD1, NSMCE3, NT5E, NTNG2, NTRK1, NUP107, NUP62, OAT, ORC1, ORC4, ORC6, OSGEP, OTULIN, OTX2, OXCT1, P4HTM, PAH, PAK1, PANK2, PAPSS2, PARK7, PAX6, PAX8, PBX1, PC, PCBD1, PCCA, PCK1, PCNA, PCSK9, PCYT1A, PCYT2, PDE4D, PDE6C, PDGFRB, PDHB, PDX1, PDXK, PDYN, PEPD, PEX13, PEX3, PEX5, PFKM, PGAM2, PGM1, PGM3, PHGDH, PHKG2, PHYH, PI4KA, PIK3CD, PKD1, PKD2, PLA2G4A, PLA2G6, PLA2G7, PLAA, PLCE1, PLCG2, PLD1, PLG, PLOD3, PMM2, PMS2, PNKP, PNLIP, PNP, PNPO, PNPT1, POLR1C, POLR3A, POLR3B, POMGNT1, POR, PPCS, PPIB, PPP1R15B, PPP2CA, PPP2R1A, PPP2R5D, PPP3CA, PPT1, PRDM12, PRKDC, PRKN, PRMT7, PRNP, PRPF4, PRSS1, PSAP, PSAT1, PSEN1, PSEN2, PSMB8, PSMB9, PSPH, PTEN, PTPN23, PTRH2, PTS, PUS1, PYCR1, PYCR2, PYGL, PYGM, QDPR, RAB18, RAD51, RAG1, RASA1, RASGRP1, RASGRP2, RECQL4, RELN, RET, RFWD3, RFXANK, RIT1, RNASEH1, RNASEH2A, RNASEH2B, RNASEH2C, RNASET2, RNPC3, ROR1, RPGRIP1, RPGRIP1L, RPS17, RPS19, RPS24, RPS26, RTN4IP1, RYR2, SACS, SAG, SARS2, SATB2, SBDS, SCARB2, SCN10A, SCN1A, SCN2A, SCO1, SEC23A, SEC24D, SEPSECS, SERPINA1, SERPINH1, SETD1A, SFTPC, SGPL1, SGSH, SHH, SI, SIGMAR1, SIN3A, SLC12A1, SLC12A5, SLC1A1, SLC35A1, SLC4A4, SLC9A1, SLCO2A1, SLURP1, SMAD3, SMAD4, SMAD9, SMARCB1, SMO, SMPD1, SNCA, SNX10, SOS1, SOX11, SOX2, SPARC, SPAST, SPRED1, SRC, SRD5A2, ST14, STAMBP, STAR, STAT2, STK11, STN1, STRADA, STT3A, STXBP1, SUCLA2, SUCLG1, SULT2B1, SUMF1, SUOX, SYNGAP1, SYT1, SYT2, TAC3, TAF13, TAF2, TAF6, TALDO1, TASP1, TAT, TBK1, TBL1XR1, TBX19, TBX3, TBX5, TBXT, TCF12, TCF4, TDO2, TDP1, TEK, TF, TFAM, TGM1, TH, THG1L, TIMM22, TJP2, TKT, TMX2, TNFRSF11B, TNFRSF4, TNFSF11, TNNI2, TNNT2, TNNT3, TONSL, TOP3A, TPI1, TPK1, TPM2, TPP1, TPRKB, TREM2, TRIM2, TRIM37, TRIO, TRIP13, TRMT10A, TRMT10C, TRNT1, TRPA1, TRPM4, TRPV3, TRPV4, TRPV6, TSC2, TSEN15, TSFM, TTPA, TUBA4A, TUBGCP4, TUBGCP6, TUFM, TULP1, TYMP, TYROBP, TYRP1, UBA5, UBE2T, UBE3A, UBR1, UCHL1, UGDH, UMOD, UMPS, UNG, UQCRB, UQCRC2, UQCRQ, UROS, USB1, USH1C, USH1G, VAPB, VDR, VPS33A, VRK1, WARS2, WEE2, WNK4, WNT3, WRN, WWOX, XDH, XPA, XPNPEP3, XPR1, XRCC4, XYLT1, YARS2, ZAP70, ZBTB24, ZMPSTE24, ZMYND11, ZNHIT3

Column: 41467_2025_59937_MOESM3_ESM.xlsx-SD3-Symbol; 41467_2025_59937_MOESM3_ESM.xlsx-SD3-GeneID; 41467_2025_59937_MOESM3_ESM.xlsx-SD4-Symbol; 41467_2025_59937_MOESM3_ESM.xlsx-SD4-GeneID
Genes (26): ACE2, ADRB2, BRCA1, CALM1, CASP3, CASP7, CBS, CCR5, CXCR4, CYP2C9, GCK, HMBS, HMGCR, HRAS, LDLRAP1, MSH2, MTHFR, NPC1, NUDT15, PTEN, SUMO1, TP53, TPK1, TPMT, UBE2I, VKORC1

Column: 41467_2025_59937_MOESM3_ESM.xlsx-SD3-DMS; 41467_2025_59937_MOESM3_ESM.xlsx-SD4-DMS
Genes (20): ACE2, ADRB2, BRCA1, CALM1, CASP3, CASP7, CBS, GCK, HMBS, HMGCR, HRAS, MSH2, MTHFR, NPC1, NUDT15, SUMO1, TP53, TPK1, TPMT, UBE2I
